Paper: PMC11866770
Source: Rummagene, which extracts columns of genes from supplementary tables. Genes are given as human symbols even where the study used another organism, and not in the table's order.

Column: jcvtr-16-249-s001.xlsx-S2-Unnamed_1
Genes (21): AGT, AIF1, ANGPTL4, APOB, ARL3, ASGR1, ATF6B, C2, CYB5R2, F2, FN1, IL1RN, ITIH4, PCSK9, PDE5A, PLEKHA1, PLG, PROC, PTGR3, TAGLN2, ULK3

Column: jcvtr-16-249-s001.xlsx-S3-Unnamed_1
Genes (9): ANXA4, BDH2, CD68, CFL2, HAGH, PFKM, PLG, RAB1A, SPON1

Column: jcvtr-16-249-s001.xlsx-S7-Table_S7_Candidate_drug_targets_for_MI_and_AF
Genes (12): AGT, APOB, CYB5R2, F2, FN1, IL1RN, MITF, PCSK9, PDE5A, PLG, PROC, ULK3
